Paper: PMC7263309
Source: Rummagene, which extracts columns of genes from supplementary tables. Genes are given as human symbols even where the study used another organism, and not in the table's order.

Column: aqy053.nxml--Antibody
Caption: cells in 100 µL PBA per tube. Appropriately titrated antibodies and FLAER (see list in**Table 1**)  List of Conjugated Antibodies and Fluorescently Labeled Aerolysin Reagents Used for Flow CytometryCD3CD10CD11bCD13CD14CD16CD19CD20CD33CD34CD38CD45CD64CD71CD117CD123HLA-DRCD55CD59FLAER
Genes (14): ANPEP, CD14, CD19, CD33, CD34, CD38, CD55, CD59, FCGR1A, IL3RA, KIT, MME, PTPRC, TFRC
